Source: Rummagene, which extracts columns of genes from supplementary tables. Genes are given as human symbols even where the study used another organism, and not in the table's order.

Genes (422): CCDC177 PRKN PPP1R1A SFRP4 STX1B TNNI1 VGF SOX6 NRG3 ASTN1 MGAT3 BEX1 DIRAS2 KHDRBS2 SYN1 SLC30A10 KCNB2 CDH3 ZNF804B AKAP6 CRB1 CTNNA2 CACNG7 STOX2 SLC18A1 KCNJ6 FGF12 SULT4A1 SPOCK2 SLITRK3 DGKB BEX2 SLC8A3 RGS8 MAP3K21 HEY2 PPFIA2 NCCRP1 KIF21B UNC80 KLHL1 ERC2 TMEM151A GRM5 LINGO2 SLC17A8 TENM2 CSMD3 BTBD8 FABP7 DCX FAM184A CADPS SPINT2 CHD5 SYNGR3 PALM DPP10 XKR4 CHGB WNK2 ST6GALNAC3 RUNDC3A TMEM271 FGF9 SCN2A RNF128 CXADR GPR88 ENPP4 TKTL1 IGSF9B PCDH10 BCHE CSRNP3 PCDH1 AFAP1L2 CRABP1 LIN28B SLC15A2 NEFL BICDL1 B4GALNT1 TMEM145 GLRA3 FGF13 FBLL1 NSG2 LRRN1 FAM163B SCN3B CNTN1 HS3ST4 NALF2 KLHDC8A NEUROD6 ELAVL4 RTN1 PPP1R17 TMEM130 FBXO27 NMBR CAMSAP3 TMEM196 SLC4A10 NYAP2 RIMKLA SMPD3 LGALSL ESRRG SHANK2 STMN4 ABCD2 NRSN1 PDE9A ZSWIM5 TMEM132E SHC4 NLGN4X PI15 HCN4 EPHA3 GRM4 NEXMIF HS6ST3 MDGA2 RIMS1 ADD2 PKIA KSR2 SPTBN2 NOL4 HOOK1 PCDHAC1 RBFOX3 SHROOM2 CPEB3 SORCS1 CRMP1 DBH MT3 DIPK1B ACSBG1 KCNC1 ONECUT2 GABRA2 RUNDC3B GNG3 PEX5L SH3BGRL2 KCNB1 CCDC92B AMBN TTC9 MCF2L LRFN2 KLK1 FRRS1L TTBK1 CNTFR ISLR2 LRRC7 OLFM3 PRKCZ PPP2R2B MAPK8IP2 CADM3 CADM2 VAT1L PCDHA10 FBXO41 TBC1D30 GPR85 NTRK3 COCH SFRP2 TUBB4A ASRGL1 SNAP25 COL26A1 SCGN GNG4 LRRTM3 MACROD2 FAM3B SLCO4C1 CTNND2 IRAG2 ANKRD34B XKR7 EYS KCNJ3 KCNQ2 REEP1 PCDHA3 PCDH15 ST8SIA3 AFF3 VWA5B1 ARFGEF3 GRM8 EPB41L4B SLITRK1 UNC5D RAB3C SYT5 JPH3 HAPLN1 PAK3 RRAGD TRIM72 VANGL2 KCNN2 GRIK5 SLC4A8 MGAT4C TRIM71 ITGB6 ELAVL2 CNTN4 PIANP ERICH3 CDK5R2 PEG3 GNAO1 NKAIN2 ANK3 GABRD ADCY1 CACNA1E HIF3A CUX2 CCDC184 SLC7A14 LASP1NB SV2B CYP7B1 SLC6A15 RAB39B MAGEL2 ATCAY TSPEAR UNC13C MMP27 EPHA6 TBR1 LRRC4C SV2C SYT4 CARMIL3 CD200 GAD1 AGAP2 CDH12 ARPP21 CELF5 KCNH5 INA CXXC4 MAP3K9 TNFRSF11A ADGRB3 CKMT1B CATSPERQ TMEM229B ACTL6B L1CAM SCRT2 CPE DCLK1 EEF1A2 ATP1A3 RAB6B NRXN2 RIMS2 NAP1L5 SLC35F1 SAMD12 MAST1 GAP43 PCLO JPH4 PHYHIPL GRIA2 LRRC55 SPTBN4 EPHA7 SYT16 NACAD TSHZ2 TSPAN7 UNC13A PLD5 BRINP3 FAM81A ST8SIA1 CPLX1 ILDR2 TLCD3B SKOR1 LGSN ANO5 NCAN GOLGA7B KCNJ8 KCNH7 SGCZ SLAMF1 GPM6A SRL NRXN1 TRPA1 SORBS2 PKN3 RERG GRIN1 GPRIN3 ADGRL3 SGPP2 DLK1 OTP CNKSR2 GLRA2 CNTN5 DUSP26 FSTL5 RIC3 PCDHA4 RIMS4 MTMR7 BACH2 NAP1L3 PCSK1N GABRB3 GRID1 MCF2L2 ZIC4 ARK2C ACTA1 SYP KIF5C PTPRZ1 ADGRL1 CHL1 PIM1 CDH7 AMER3 RALYL CDC42BPG ERBB4 LRFN5 PPP2R2C SHANK3 EPHA5 CNTNAP2 KCTD16 PAK5 IGFN1 GDAP1L1 PCDHAC2 CXCL11 GPR137C ZNF728 CACNA1B SCG3 DEPP1 PKD2L1 HTR5A JAKMIP2 KCNT1 CRYBA2 PLPPR3 FUT9 CDH10 PCSK2 TMEM151B ASPHD1 SNCB MGP SNTG1 SLITRK4 PTH1R MAP7D2 FAM110C SYN3 SVOP DPYSL5 IQSEC3 NLGN3 NUP210 HCN1 LMTK3 ZMAT4 PCDH17 USH1C CAMK2N2 PHYHIP CAMKV PDZD4 CGREF1 ATP1A2 ADAM22 SPOCK3 CCND2 CCSER1 SLC12A5 NRCAM SLITRK5 DLG2 B4GALT6 SLC5A7 RAPGEF4 FSTL4 SDR42E1 CLVS2 KIF5A CRTAC1 DOK5 CA10 NKAIN4 ATP2B2 NMNAT2
Column: mmc4.xlsx-AMnp_DEG_up-Supplementary_Table_S3_The_list_of_continuously_upregulated_or_downregulated_DEGs_related_to_Figure_4
Caption: 4A–4C; Table S2. Among them, 493 genes had continuously increased expression (AMnp_up) (Figure 4D; **Table S3**)  Table S3: The list of continuously upregulated or downregulated DEGs, related to Figure 4

Genes (99): PDGFRL IFIT3 IRAG1 ISG15 CYBA IRF9 SPINK1 CDCA5 VAMP5 PSCA MT2A KCNJ15 IFI44 GABRR2 ANXA1 THSD4 CPZ SAMD11 SP110 GSTM1 TGM2 PLSCR1 XAF1 RSAD2 PIK3AP1 OSR1 PLAAT4 MUSTN1 TNFRSF13B PARP15 IGFBP6 REN OASL HPCAL1 ADIRF GBP1 IFI44L CRACDL CPM TNNT2 ZC3H12A ID1 PNPLA5 FAXDC2 TIMP3 MX1 FGFR4 TENT5C MX2 TK1 BST2 NPY4R DAAM2 GJB2 SOX13 CLU FLT4 TG CD82 IFI6 HERC6 SAMD9L NINJ1 ID2 HOXB9 EFHD1 MT1E DRD1 MMP3 PHF11 COL13A1 OAS3 CDH5 IFIT2 EPSTI1 IFIT1 IFITM1 FXYD1 UCP2 TLR3 OAS1 PDLIM4 TRIM22 DHX58 OAS2 ATOH8 HERC5 RRM2 DLX3 ASS1 MXRA8 TAGLN DDX60 ITGA6 SEMA3B USP18 AJUBA PODN ID3
Column: mmc4.xlsx-AMnp_DEG_down-The_list_of_continually_down-regulated_differentially_expressed_genes_DEGs_identified_in_AMnp_group

Genes (409): RIMS1 INPP5J RTN1 RAPGEF4 NEURL1 JPH4 MGP CHST6 GRID1 FABP7 IGSF3 JAKMIP2 RAB6B CNTN1 SYT16 OGDHL GABRA2 SPTBN4 TRIL ABCC9 RNF157 GRIK5 BEX2 NTRK3 OTP CAMK2N2 FGF10 ADCY1 ADGRL3 TENM1 ICA1 TMEM130 AGAP2 NEUROD6 GABRB3 CACNA1E KCNJ8 PROM1 ERBB4 SRPK3 TNC KCNJ6 GRM2 NRXN2 HS6ST3 CELF5 MAP3K9 MYOM1 XKR7 CLIC2 FSTL5 TSHZ2 KCNN2 PNMA2 PIRT CLVS2 PRELP C4orf50 GRIP1 SLC16A12 TMEM132E NSG2 SULT4A1 MEOX2 RBFOX1 ALPK3 PEG3 MAST1 KCNQ1 PARM1 LRRTM3 ITGB6 OLFM3 KLHL41 RAB3C KIF21B MCF2L2 EYS PCDH10 NRCAM MGAT4C NPPA CD200 TRPA1 ERC2 RASGEF1C GALNT13 SLC30A10 BEX1 ADCY8 GLRA2 CCSER1 NKAIN2 NR0B2 SHISA7 ARFGEF3 NOVA2 SULT1A1 PRRG3 ZSWIM5 RARB PKD2L1 RERG SCGN CSMD3 DPP10 RAB11FIP4 DCLK1 ATCAY IRAG2 NACAD GNG4 STMN2 ENPP4 SPINT2 GPR85 HCN4 CPE TRIM67 CPLX1 PPFIA2 PDE9A NKAIN4 NMNAT2 XK NCCRP1 KCNH5 ADAM22 TMEM266 NALF2 MAPK8IP2 ANKRD34B SLC6A15 PPP1R1A XKR4 SORCS1 SCN3B CCDC177 RIMS2 WNK2 KCNH7 SYT4 ABLIM1 DUSP26 PALM SVOP SV2B TMEM178A CSRNP3 SFRP4 NAP1L3 SLITRK5 SHANK3 KCNA3 PCDH17 ANO5 NRXN1 SPTBN2 TMEM145 CNGB1 ST6GALNAC3 GPR137C KCNA2 KIF5C PAK5 BICDL2 PCDH1 CLCN4 CACNA1B TRIM71 KIF5A SLC35F1 SH2D2A TLCD3B SLC7A14 PRKN SPOCK3 ADGRB3 CDH7 KCNQ2 RGS8 TMEM151A CKMT1B CORO1A ISLR2 SGPP2 FBLL1 RIMS4 PPP2R2B MYO1D RUNDC3A ASPN PHYHIPL CTNND2 DGKB ENPEP SRL LRRN2 PTPN5 NRSN1 CDC42BPG TMEM151B FGF13 PNCK ZMAT4 PDZD4 PCLO ASTN1 CHRNA4 SPOCK2 EPCAM KCNK9 RIMKLA PKN3 NLGN4X PHYHIP CNKSR2 ATP1A3 UGT3A1 PCDHA3 GRIK3 UNC80 CADM3 RRAGD ADGRB1 SHANK2 MT3 RAB39B ABCD2 SYNGR3 FGF9 PPP1R17 SPARCL1 B4GALNT1 CFTR SLC18A1 CNTFR DGKI ZCCHC12 MUC5B OSTN EPHA3 CNTNAP2 TTBK1 DOC2A TIAM1 AMER2 AKAP6 GRM5 ADCYAP1R1 LRRC4C SHROOM2 CADPS SAMD12 ST8SIA3 HIF3A MPP7 PPP2R2C ACTA1 BRICD5 CAMSAP3 CCDC184 SLC34A2 SNTG1 AMER3 KIF12 COL26A1 TMEM178B UNC5D SV2C SLC1A2 HAPLN1 PCSK2 SYP MAP7D2 FSTL4 GRIA2 RNFT2 SLC16A14 ESRRG NCAN PCDHAC1 EPHA5 COL21A1 DPYSL5 SGSM1 NUP210 ST8SIA2 PCDH15 HEY2 LRRC55 IQSEC3 SPON1 RNF128 PLXDC2 KSR2 EFR3B SCAMP5 GPRIN2 VSTM2B CARD14 CATSPERQ ASRGL1 SYT11 EPHB2 CRB1 KCNC1 GGTA1 VGF PTPRO TRDN PCDHA2 SFRP2 MMP27 GPRIN3 KLK1 KCTD16 CTNNA2 HRK ANK3 LONRF2 GPR50 SLC9A7 ELAPOR2 DCT REEP1 GNAO1 BTBD8 B4GALT6 TNFRSF11A ARHGDIG SLAMF1 AFF3 CADM2 ZIC1 CUX2 ADD2 SCN3A LRRTM1 CARMIL3 TPD52 GRIN1 UNC13A STMN4 PI15 DCX CCND2 VWA5B2 STX1B SLC5A7 USH1C SLC4A10 SMPD3 DISP2 SH2D3C IGFN1 TBC1D30 CATSPERG ADAMTS9 FAM163B MUC19 TBX10 AMBN PCSK1N CPEB3 SLCO4C1 SORBS2 CXADR MCF2L BSND INA PKIA UCHL1 MAGEL2 NEFL TSPEAR CYFIP2 NEXMIF SLC17A8 KCNB2 PTPRN2 SLC4A8 GAP43 IGSF9B GRM4 LINGO2 FAM184A EEF1A2 ZNF728 ARPP21 PRKCZ ILDR2 VANGL2 HOOK1 GPM6A UNC13C ACTL6B WFDC1 ATP1A2 IGF1 L1CAM TRIM72 RIPPLY2 CXXC4 ELAVL4 KCNT1 FRY MARCHF11 TRPM6
Column: mmc4.xlsx-Anp_DEG_up-The_list_of_continually_up-regulated_differentially_expressed_genes_DEGs_identified_in_Anp_group

Genes (74): PODXL PNPLA5 OAS2 FBXO32 IL11 HOXB9 C3AR1 MDK REN CXCL8 CHI3L2 TNNT2 OAS1 GBP1 TLR3 ID1 PDLIM4 F2RL1 RASL11A SAMD11 TIMP3 EPHB6 DLX3 CLU HERC5 ATOH8 IFI6 MYCL C1QL1 HERC6 NTSR1 TENT5C GBP4 TMEM171 RTP4 MMP3 GRIP2 OAS3 OASL CYP2W1 IFIT1 BST2 IGFBP6 GMPR ANGPTL1 EPSTI1 XAF1 IFI44L FBXO39 ITGA6 SLC22A31 HSD11B1 COL13A1 CCR1 SLC15A3 ANXA1 FLT4 TRIM14 IL22RA1 TRPC6 GJB2 TMT1B NPW LY6K MX1 NRP2 ISG15 AJUBA PATL2 CDH5 USP18 LCNL1 SEMA3B PARP15
Column: mmc4.xlsx-Anp_DEG_down-The_list_of_continually_down-regulated_differentially_expressed_genes_DEGs_identified_in_Anp_group

Genes (275): EGFL6 GPRIN3 KCNK9 HS3ST4 SCG3 CACNA1G PAK3 LHFPL3 CXCL1 SYT4 PTPRO SNTG1 CXXC4 SYT7 CSMD3 KLHL1 NRXN1 WNK2 NRXN2 PCDH7 TAC3 ELAVL4 CCR4 SHROOM2 CCSER1 KCNC1 ASTN1 AMER2 TRABD2B MDGA2 CHD5 AGAP2 NUP210 SCN7A TMEM132E RIMBP2 VANGL2 OGN TMEM145 GGTA1 PAPPA2 SORBS2 UNC13A KCNH7 FAM163B GAP43 CCDC141 AMER3 SYNGR3 VSTM2B MAGEL2 EPHA3 PCDH17 XKR4 BTBD8 TTBK1 STMN4 ZCCHC12 GRM4 NCAN SLITRK3 SLITRK6 DPYSL5 ADGRL3 LRRTM3 TMEM229B RAB39B SCRT2 NRXN3 LRRTM1 SPOCK3 SYT16 UNC5D ST8SIA3 NKAIN2 CELF5 NKAIN4 CNKSR2 LRRC7 CNTN4 ARK2C FGF12 PCDH15 PITPNM2 ZNF208 HS6ST3 IQSEC3 RERG NRG3 CXADR SMOC1 SDR42E1 SGCZ CNTNAP5 ZBTB8B SYN3 SLAMF1 RAB3C SHANK2 CRMP1 DPP6 ADD2 MEOX2 DMRT2 FGF9 SH2D3C TLR1 GLRA2 CADM2 ZNF728 ST6GAL2 CELF4 SAMD12 JPH4 SLC6A1 TRIL PPP1R1A DCX CA10 GPR26 SCN2A GABRD EFNA5 SCRT1 TENM2 CACNA1B PCSK1N PI15 ATP1A3 NALF2 SLC7A14 EDIL3 CTNND2 ADAM22 RAB11FIP4 ZIC1 CHRNA4 CBLN2 BMP5 NMNAT2 ANO5 FUT9 CPE CAMK2N2 PPFIA2 LANCL3 CNTN1 ATCAY CDH7 NAP1L3 SHANK3 EPHA5 PRKCZ GPR19 IGF1 RIMS4 ARPP21 FGF13 LRRC55 GRIA2 REEP1 ROBO2 GABRA1 GABRB3 NELL2 FGF10 CRTAC1 MAP7D2 KIF5C JAKMIP2 ANK3 XKR7 CDH10 SVOP AKAP6 SCGN RIMS2 ENPP4 IGFN1 RBFOX1 MUC19 PEG3 HAPLN1 MAPK8IP2 KCNQ2 SPINT2 SLITRK5 VGF PTPRZ1 HEY2 STXBP5L DCLK1 KSR2 TMEM59L JPH3 RPRM HRK FTCD TLCD3B UNC80 ACTL6B RIMKLA PCDHA4 CDH8 STRIT1 TNR CGREF1 KCNH5 TMEM178B RYR2 SLC1A2 HOOK1 PPP1R17 ADGRB3 CCDC184 CLVS2 ELMO1 NSG2 NRSN1 CNTN5 ERC2 TSPAN7 GABRA2 LRRC4C FSTL5 VAV3 CSRNP3 KIF21B CPLX1 NEXMIF PTPRT MGAT4C RALYL DLG2 PLPPR3 NYAP2 PAK5 NTRK2 ZSCAN31 PHYHIP CADPS CPEB3 ASPA LASP1NB RTN1 BEX2 CTNNA2 CHGB TRIM71 KIF5A CLCN4 OLFM3 ZMAT4 ST8SIA1 PRKN RAB6B CD200 NOVA2 CNGB1 RBFOX3 PDZD4 CDH12 SCN3B PPP2R2B KCND2 ACSBG1 NEBL BACH2 ATP2B2 BCHE GLRA3 RGS8 CCDC3 ATRNL1 ST18
Column: mmc4.xlsx-AMp_DEG_up-The_list_of_continually_up-regulated_differentially_expressed_genes_DEGs_identified_in_AMp_group

Genes (50): CIROZ ASS1 OASL STAT1 HES2 LRRC15 SAMD11 OAS1 REN XAF1 MX1 RARRES2 TNNT2 MX2 IFI44L PGA5 NTSR1 CRIP1 HERC5 KRT16 IFITM1 APOC1 MMP3 BST2 C3 OAS2 IL11 ACE PSCA GBP4 OAS3 IFIH1 KRT19 STC2 IGFBP6 ISG15 RSAD2 TRIM14 HOXB9 PARP10 IFIT1 PNPLA5 EPSTI1 AJUBA IFIT3 BATF2 IFI6 HERC6 USP18 DHX58
Column: mmc4.xlsx-AMp_DEG_down-The_list_of_continually_down-regulated_differentially_expressed_genes_DEGs_identified_in_AMp_group

Genes (300): SRRM2 MVP HMGN1 HSP90AA1 AMPD2 GULP1 SHARPIN BIN1 RNPS1 RPAIN PAM ILF3 ADNP NME2 CSNK1A1 PRRC2B SLC66A2 UBA52 MORF4L2 MYL6 TPM1 FBLN1 SMG7 AKT2 NPTN FAM168A MEIS1 BRD4 RHBDD2 NRP1 PCBP4 HNRNPK NUMA1 ABI2 SRRM1 IDI1 FN1 CD47 PAPOLA CDC25B SZRD1 PKM NUFIP2 RWDD1 PDP1 UBA1 WLS GNAS MFN2 AKAP8L FNDC3A PLPP1 RNF10 PDPK1 VCAN PSAP SPTAN1 MFF SLC36A1 MTSS2 TCF12 RBIS MACF1 ANK2 PRKAR1A MEF2D VEGFA DNAJC8 HDDC2 VPS29 POSTN CTNNA1 SH3GLB1 PKP4 HECTD1 FLNC MAP7D1 SET ANKRD17 CSNK1D CAMK2D ZNF207 HMGB1 PNISR ERP29 AZIN1 PTPRS SNRNP70 GRAMD1A STXBP1 G3BP2 APP SNRPB PFKM BCL2L1 OGT CENPX PCDHGC3 MARK4 DLG4 SEPTIN4 AGAP3 SARS1 SNED1 DNAJC10 POLR1D KLC1 EMC8 SSBP2 SNRPN NUTF2 NAV1 ALCAM SFPQ C2orf42 P4HA1 SYNCRIP SUPT5H ABI1 DGUOK PI4KB UBP1 GTF2I TBX3 SH3GLB2 KCTD17 SERBP1 EPN1 CLTA COL6A3 ACIN1 ADD1 HNRNPH1 ATP2C1 PHLDB1 PITPNB GIT1 OGDH SIK3 SUN2 ENO3 BCAS2 COL12A1 TSC22D4 MXRA7 TIA1 ATP5F1C AHDC1 TNC MPZL1 NSMF CFL2 IGF2BP2 PIP5K1C CAST ZMIZ2 HCFC1R1 NDUFV3 MTCH1 PRKDC SERPINH1 DYNC1I2 OCIAD1 TAX1BP1 PPP2R5C APLP2 FBLN2 VEGFB C8orf58 COL16A1 DLG1 CRACR2B YTHDF3 PRRX1 COL5A1 STAU1 DMPK TTYH3 PARK7 SMARCA4 PPP4R3B GOLM2 TMEM64 ANKRD10 ABI3BP ENAH NFE2L1 FIP1L1 CAPZB DCTN1 ACTR2 RPL17 YWHAB CDC42SE1 KIDINS220 INO80E PRDM2 SH2B1 MRPL33 PXDN RNF114 NCOR2 R3HDM2 GSE1 PCBP2 MPRIP CAMLG ANXA11 DPF2 SNU13 ASPH PTBP1 CLTB MAP4K4 PPP3CB ALDOA EIF4A2 DHX9 NCKAP1 TNRC6A RPS10 MAGED2 PSMF1 ACTN4 NFIX CNP MAP4 ECM1 NFASC MAPRE2 CHD2 RPN2 PBX1 RTN3 HP1BP3 DLGAP4 CD46 PLCB1 TCERG1 TNRC18 GUK1 PFN2 RPS24 EIF4H CD151 PCM1 PABPC4 GOLIM4 HNRNPM RPS15A CLTC IFITM10 ARHGEF7 PTPRU DST SEC31A SHF HDLBP EXOC7 MGRN1 TPM2 LDB1 CARM1 EWSR1 WAC HNRNPDL TRA2A CDC42 PLEC CTTN MICAL1 ROBO1 SH3PXD2A DBN1 VPS37A PHF21A ANKRD12 TPD52L2 HM13 GOLGA4 NPM1 AP2B1 CBX5 PLD3 PACSIN2 UBE2E3 DHX30 ZMIZ1 SEPTIN9 HNRNPF ADAR IGF2 MYO1B TTC3 TPM3 ANTXR1 SMARCC2 NAP1L1 SSBP4 PICALM
Column: mmc5.xlsx-sheet-Unnamed_1
Caption: were differentially spliced between human fibroblasts and brain and were also detected during transdifferentiation (**Table S4**)  Table S4: The list of differentially spliced junctions (DSJs) between fibroblasts and brain in GTEx that were also identified between AMp and AMnp groups, related to Figure 6

Genes (1538): KIF26B PCLO TMEM52 HOPX CER1 PI15 WFS1 MATN2 KLHL13 PARP15 TMEM151B TM4SF1 TMEM108 SH3BGRL2 TRIM21 EPSTI1 SLC2A5 DOK5 GRIN2C OLFML3 SLC15A3 LOX PLEKHF1 RPH3A TRIM38 EGR1 CUX2 XK TMEM130 CNTN4 LRRC4C RIIAD1 KCNK3 APOL1 ADM CIMAP1D CA10 CDC7 SH3RF2 OR2B6 NEUROD6 APC2 SERTM2 SLC8A3 PAK3 EPHA7 CACNG7 NAGS ERC2 FBXO15 LRFN2 CKAP4 PDE6B KRTAP10-3 HEY2 DLX6 CCDC148 EYS VSTM2B LSAMP CNGB1 PKIA ATP2B2 GABRG3 TNFRSF1B TLX2 PLCXD2 PCK2 PCDH1 SLC5A9 SHISA5 BTNL9 GPR61 RASGEF1B CLUL1 RIPPLY2 RAMP3 CHGB CLEC3B RIMS1 GRM8 CHRNA5 SERPINF2 NSG2 CFAP54 MRGPRF RGS9BP DAZL TRABD2B SBK1 ATAD3C HEPACAM2 NDST4 TMEM171 CRABP1 SBK2 SRGN SH2D5 FABP12 SEZ6 AFF3 KNDC1 MYO18B ARTN USP18 CASP1 ASPNAT GJA1 LGALSL REEP1 GRM2 ST6GAL2 CCL17 PSME2 PNPT1 POU4F1 SEL1L3 GAD1 SOWAHA THEMIS2 THEM6 CIROZ PCDHA4 IL4R ZIC4 CDC42BPG NKAIN2 TCERG1L SLC4A8 PIF1 SOCS3 SCUBE1 SHROOM4 NETO1 LOC112268076 RALYL TSPEAR APOBEC3G GLRA3 NAAA CTNND2 SIRT2 BACE2 TMEM26 MYL9 SOX13 LAP3 GRIP2 KCNJ6 KLHL4 BEX2 CTSD MTURN CACNG5 FGF10 DEF6 IFI6 FBXO6 MT3 DCLK1 LRATD2 CAMK2N2 LRTM2 FGF13 PARM1 HK2 IRAG2 PLEKHO2 STBD1 DHX58 SCN2A FAM110C DAB2 FAM171A2 FSTL5 GRM5 SHISA2 DACH2 SRMS LAPTM5 GPER1 KCNK9 FAM111A DDN CDK5R2 ST8SIA3 FGF12 DNAI1 TNFSF13B ELAVL4 INA GSTM1 CACNA1E CPNE5 NEDD9 NTMT2 KLK1 KCNIP2 MGP HTR5A SLC7A5 LHFPL5 SLC17A8 IFI44L RRAGD STAT1 HR MMP3 SULT4A1 CD109 HK3 ATRNL1 LAMP5 TLX1 SAMD11 H2AC14 GABBR2 CCKBR NRG1 IL1A PBXIP1 CNTN6 HOXC13 CRB1 NAP1L3 HOXC8 CELSR3 ST18 CNTN1 OR1F1 MSI1 IGSF9B SRGAP3 NUP210 ATP1A3 HDAC5 GAL ITGB6 DSC2 BDKRB1 CRTAC1 AP3B2 MSRA LMOD3 STEAP3 FGF9 HIVEP3 DHRS2 MAPK8IP2 CIMAP1B TBC1D30 RHCE BTBD17 HS3ST4 ENPP4 KCNH8 PLOD1 ISLR2 ACTA1 DGKB GDAP1L1 PLCD3 GRIN1 SIRPA MYO18A PGA4 C1QTNF8 P2RX1 MUSTN1 S100A6 HAPLN3 PEG10 FGFR4 ZNF804B S100A4 SLC30A10 KCNQ1 PCDHA3 PTH1R NPY4R GOLGA7B SLC7A14 CDH7 OAS3 GNG3 SORCS1 CNPY1 ESRRB VAT1L PPP1R3A IGFBP6 KHDRBS2 FTL B4GALNT1 ZNF704 ISM2 NLRP11 PAMR1 LOC107986012 ASPN ELAVL2 COL9A2 COL26A1 LGR5 ZNF208 ACE SLC1A6 KREMEN2 PKHD1 UNC45B APOL2 H4C9 FRMPD3 BICDL1 IFIH1 DLG2 PIPOX SHISA9 EGFL6 MYL1 ADAM15 F10 TYMP TMEM196 PCP4 TRIL LRRC32 PEX5L CD274 DPP6 TRDN CD200 TG VAMP5 ATP10A CPLX2 OTX2 RYR1 GRIK3 SPOCK2 HS3ST5 KLHL30 CD300LB PRKG1 MYD88 NFAM1 SYP MAL GABRB3 MX1 SORBS2 LYN MGAT3 TTC9 KRTAP10-2 SRL ECEL1 GDAP1 CYP7B1 PEG3 AFAP1L2 SERINC2 GPR108 STAB2 PPM1N SFRP2 TEAD2 DMRTA2 NPNT FOXA2 TUBB4A FBLN2 TRIM22 TMEM140 RPS6KL1 KCNJ3 TMEM229B IL6R NUPR1 HSD17B2 PARP10 CHAT GNG4 ALDH2 CRMP1 SYN3 CPNE7 CTNNA2 EGFL7 ADAMTSL2 XKR4 APOBEC2 LOXL4 FBXO39 MAPK11 USH1C NLGN4X ARHGAP23 NMBR PLS1 RUNDC3A FAM181B HOOK1 NDP CD151 LY6K RERG KCNJ15 IFIT2 ZNF728 MX2 TMEM271 ARFGEF3 THSD4 DAAM2 PML FAM163B ISG20 EIF2AK2 MYMX PTPRZ1 MSH4 GMPR EEF1A2 KISS1 ERBB4 MCF2L2 PCDHAC1 EIF4E1B SYT17 TTBK1 IGSF22 RGS4 SYT4 PTF1A P3H2 LHFPL3 SLITRK4 HHATL AGT LARGE2 SMAD6 SAMHD1 SYNPO2L PLEKHN1 PRLHR CTRC NR1D1 OAS1 HES7 MAGEL2 PTCHD4 CPLX1 RNASE1 RAB33A RRM2 SH3BGRL3 CRACDL ABAT SMPD3 MICAL2 MPP7 GRIA2 RAB37 ZSCAN4 BOC FBLN5 CLEC7A SEMA3G SRRM3 SFRP4 GABRB2 FST NRCAM LRFN5 SLC4A10 PCDH15 LAMA1 FIBIN PARP12 RBFOX3 PSG5 RTN4RL2 OGDHL DIPK1B FGFBP3 LTBP2 AKR1B15 HCN2 KLHL33 SLC15A2 SOD3 SRRM4 ADGRB3 GRIN3A REN HPCA TRIM29 VWCE ISL1 CCDC184 FERD3L PRKCZ DNASE2 RASSF9 PPP1R17 SP140 ST8SIA4 WNT7B RIMKLA PLD5 CCDC200 DMKN WNT7A OAS2 CXCL16 ADD2 TNFRSF8 SLC18A1 TMSB4Y CTSH SNED1 ACSBG1 ABCB1 GRIK5 CPZ CLEC11A SCRT1 CTSF HCK NLRC5 SERPING1 ANKRD34B DCX SDC4 IGFBPL1 RFX8 CDON KCNC3 DHH C3AR1 UBA7 NT5E PCDH17 SLITRK3 PCOLCE TAC3 TLDC2 ACKR3 TRANK1 CD58 NID2 GDF5 NHERF2 AGXT OTP BRINP2 CAND2 FAXDC2 NLN VANGL2 OLFM1 FCRLA FAM131B JPH2 CCDC92B FOXQ1 PRKD2 PRR15 COLGALT2 GRINA GBP4 ITGA2B SYT7 ASB18 CPE DEPP1 KCNH5 BBC3 HELZ2 TFF3 DNAJB13 FAT3 HAND2 OLFM2 DKKL1 CYP2W1 SHFL SMTNL1 PODXL PCDH19 RCN3 CD44 CAMSAP3 IFIT3 CPA4 CBLN2 SLITRK5 PTHLH FN1 MMP2 SHC4 GJB2 OR51E2 ASPHD1 RAPGEF4 NINJ1 PAX2 XKR7 SERPINB2 PPP2R2C ST8SIA1 MEOX2 TMEM154 CYBA DDX60 LGALS1 DLK1 SOX6 IL12A OR1Q1 PIM1 STX1A MAMDC2 QPCT CD82 NRXN3 STX1B RET RAB3C SV2B FGF17 OLFML2A KCNC1 NAP1L5 TBX10 PPP3R2 NRXN1 MT2A GPR146 PTPRT CXCR4 PAX5 MALL MYOC IL7R SNCB MAOB ISM1 SPOCK1 BRME1 SLC6A15 ENO4 RALGPS1 LRRC4B UCP2 C2CD4C PGA3 RASIP1 IFIT1 CADM3 MMP1 CNTN5 MAP3K15 ID1 NKAIN4 TK1 ANOS1 CNTNAP2 NALF2 FLVCR2 STRIT1 GGTA1 CDS1 IL17B PLPP2 PCDH8 TNNI1 BRINP3 LINGO2 ZNF385B AEN GJD3 HPCAL1 INMT KRT17 EPPK1 NGB HEPH DDC ASS1 CELF3 ASIC4 PCDHAC2 SQOR KCNN2 ZYX CELF4 SHANK3 GBP1 IL1B ADAM9 CSF1 CFP VWA5B1 TBX21 PIANP UNC93B1 BIRC5 TRIM5 MLXIPL VWC2L ONECUT3 FREM2 RHBDF1 KIF5A ADAM22 CTF1 S100A3 RADIL CHRDL1 CPEB3 EPB41L1 SCRT2 OASL KCNJ2 MAP3K9 DBH ARK2C HSPB2 LRRN1 ADIRF OSGIN1 IZUMO1R KCNH6 STING1 CX3CL1 GLDN FAM81A IQSEC3 BSPRY PHYHIPL RARRES2 CMKLR2 LHX6 KRT7 NAGLU IL22RA1 LDB3 MELTF PARP9 CAMKV DKK3 ABCG2 ASGR2 NRP2 AMBN ARPP21 CSRP1 ST8SIA5 DLX5 PLA2G7 BDKRB2 CTSZ INSM2 ADH1C MYCN PDE1A LRRC8B NTRK1 AKAP6 MFGE8 FNDC1 NCAM1 PARP14 MLKL DLX3 KIF5C CDC20 ONECUT2 TAGLN KSR2 DUSP26 TCAF2 GRID1 PLEKHA4 IRX4 NECAB2 HPS1 CCDC154 AJUBA BEST3 ABCC8 HERC6 APLP1 RASD2 IRF5 STC2 BUB1B MYH14 EFNA5 GYPC TLR3 ARSI LGALS9 ZNF517 TKTL1 CD68 CST2 RAPGEF5 KCND2 INSYN2A CIT ZNF793 GNAO1 PACRG DIRAS2 CFAP61 SLC35D3 GALNT2 CBLN1 PAX9 FCHO1 KLF15 BGN ATOH8 SHC2 CENPV GUCY1A2 P2RX4 UNC80 NR0B2 APOBEC3F MCF2L DDX60L CERS1 BST2 CMPK2 PRKCG ISG15 PIEZO1 RTBDN ADGRL1 ADAMTSL5 IKZF3 VIP SOHLH1 KIF21B PKD2L1 GPR137C CARD9 HAPLN1 TRIM14 TMEM239 NUP210L ELMO1 SERPINF1 BCHE SYT1 RAB6B GUCA1B UNC13A LTBP3 NLGN3 KAZALD1 EFHD1 SLITRK6 PGA5 PLAAT4 GABRE THBS2 HTR1B PKD1L2 RASL11A HAP1 LRRC15 KCNH2 ITGA6 PDGFRL AZGP1 XAF1 TAFA5 OR1J4 CYP4F3 B4GALT6 BMP5 FSTL4 NEXMIF TRIM54 ABCD1 ACSF2 ENOX2 FLT4 ICAM1 SLAMF1 VAX1 IGSF8 LMTK3 DPP10 PNPLA5 CXCL11 UNC5D SNAP25 RIGI FLNC SMCO4 CRYBA2 MNX1 ANK3 TRIM71 SYT2 VAV3 SPINT2 FBXO41 CERS4 DRGX HCN1 CGREF1 RIMBP2 EYA1 CHRD IFITM2 CEP152 TENM2 CDH12 SNTG1 SLC9A1 TRIM72 AGTRAP CCDC150 PSME1 PLCL1 TAGLN2 SLIT1 MYBPC2 LANCL3 COL21A1 LRP10 SERPINE1 ST6GALNAC5 CCN3 NTSR1 TMEM151A TMEM74 CDH3 KCTD16 ATP1B2 OCA2 PRODH TMT1B IRAG1 FABP5 SYTL3 TMEM170B SLC24A2 KCNB2 CSRNP3 HSPA12A ERBB3 ADAMTS17 KCNH7 MOV10 DDX24 SPON2 SAMD9L IL13RA2 PLA2G3 APCDD1L B4GALNT4 IFI30 RAB7B IFITM3 PCDH7 IRF9 SYN1 TSPO BMPER KBTBD13 VWDE PCDH10 STMN4 LRTM1 CREG1 PCDHA10 CDCA5 MANEAL SHH ANK2 ZC3H12A FOXM1 RSPO1 RGS8 NEUROD1 RPL3L KIAA1755 C14orf132 NYAP2 XKR9 POU3F1 EFEMP2 NTRK2 ELN CHRM4 IFITM1 SCN3B POU3F2 TIMP3 IFNL1 ADRB1 GNG13 ZNFX1 GPR88 XIRP1 LIPJ CFAP65 CCDC3 ELF3 ADCY1 SPR LRRTM3 BSN PCDHA12 SDR42E1 VSX1 FZD7 DOC2A TGIF2 EPAS1 NCCRP1 ITGA11 SHISA4 NWD1 PKP3 PSD SH2D4A NRSN1 EPHA6 IRF1 ARHGAP31 NTRK3 SLCO1C1 DUSP1 ACER1 LOC441239 LRRC55 PLIN4 TRPC6 ST6GAL1 HMOX1 FBLL1 MFNG CLSTN2 PNP S100A13 CHL1 PDLIM4 SCG3 MLNR RAB39B NOPCHAP1 ANO5 CROCC2 CRYBA1 ADORA1 BTBD8 SOX7 CSPG4 CKMT1B SAMD9 MAFA CACNA1I PAK5 RAB39A NOL4 CARMIL3 OAF GPM6A NRG3 GABRR2 KCNT1 CASP4 OR2AT4 HS6ST3 DACH1 BEX1 P2RY2 PLSCR1 KLHL1 KCNB1 PCP4L1 RPGRIP1 CKS2 GLRA2 SYT5 NEFH CITED1 FCGRT C1QTNF7 RGS7 DLGAP3 MTCL3 GABRD TPH1 HRH1 IFI16 LHX9 OSR1 PMP2 CDH13 CALB1 TMEM145 PALM CTXND1 OLFM3 SYNGR3 RIMS4 TRIM25 A1CF AMIGO2 VGF SPTBN2 RARB MASP1 NOVA2 ALDH5A1 CCDC78 SCML2 CEP15 PRR36 CLVS2 GAP43 CASKIN1 KIF23 PKP1 SIGLEC1 NET1 CCR4 CHRNB4 CEMIP SETBP1 FAIM2 CLU HCN4 WNK2 CHODL PRSS56 ADAMTS9 GBP5 TMEM132E FGFRL1 EGR3 ZMAT4 SGK1 BRINP1 MAST1 KRT31 MDGA2 SLC30A2 USH1G IGFBP7 CADM2 CPM FBXO27 CACNA1B S100A11 BAALC CCDC177 ANK1 ZSWIM5 IFI35 CDH10 STOX2 PHF11 STAB1 PCSK2 MYO7A SYT16 SGCZ CXXC4 LINGO3 PRIM1 CCDC33 RTN1 IL4I1 E2F8 TMEM163 MAPK4 ASXL3 GDF15 NELL1 HES2 EBF3 LMCD1 VIPR2 GPR85 XKR8 CNTFR GABRA2 PPM1E TIMP1 AGAP2 IL1RN MXRA8 FILIP1 FRAS1 ADAMTS10 NPY4R2 CNMD EDA MTNR1B CLTCL1 HOXC12 FABP7 MYO5C VSIG10L2 PCK1 NACAD ZNF727 KLF4 SMIM3 SLC6A5 FRAT1 SV2C POU4F3 NEFL POU4F2 SMIM10L2A MAP3K21 TSPAN7 BCL11A MAP2 SP100 PLCG2 TNNT2 NCAN ASAH2 TLX3 COCH FAM184A SHANK1 GNAL TMEM121B ST6GALNAC3 ST3GAL6 FLT1 FAM107A SPSB4 CALY ACTL6B JPH4 MT1E PHF21B FAM3B CDH5 NELL2 SCGN ELAVL3 KIAA0040 ZC3HAV1 TRIM56 SEMA4D TESMIN C1QA SAMD12 FXYD1 ADRA2A NINJ2 B2M GBP3 ATP1A2 TLCD3B CHD5 PTAFR FBLN1 TSPAN33 SPATA31H1 RIC3 RAB3IP COL13A1 CTXN1 BATF2 PTH2R FAM153A CMYA5 EDAR BMP2 VWA2 PXYLP1 KRT19 MYOM3 CLDN10 NMI TMEM62 CNKSR2 ADRA1B PKHD1L1 QSOX1 ANGPTL2 GRM4 ZNF835 BRCA2 SLC51B TGM2 TOX3 CYP19A1 TENT5C CNP PDZD4 PCED1B PPP1R1A KCNT2 SEMA3B NMNAT2 AJAP1 WNT9A LRP1 KLHDC8A IL6 ABCA10 SELPLG SYDE1 MUC19 UTF1 ADGRL3 WNT11 SKOR1 EPHA5 LGSN MCOLN3 CRYAB MTMR7 CALCA RASGEF1A PHOX2B CREB3L1 KCNQ2 HOXB9 SPOCK3 TJP3 NXPH1 GNG7 LRRC7 PDE9A EVX1 PCOLCE2 DPYSL5 CACNG4 KCNK7 FIBCD1 PCSK1N KCNJ8 ACAN HIF3A EDIL3 NMB SOWAHD KCNK10 SSC5D NOS3 JAKMIP2 ID3 SVOP RTP4 ROBO2 DTX3L LASP1NB SLC12A5 ANXA1 PODN PIK3AP1 L1CAM REM2 GPRIN3 BARX1 NAPB MELK ADAR WNT2 PPM1K AMER3 LRRTM2 ADGRA1 PRKN NTN3 C1QTNF9B CCDC141 JPH3 KCNJ4 FRRS1L AOX1 UNC13C KCNK6 EML6 TMEM54 BEND5 CECR2 ASRGL1 PAG1 CFAP74 ESRRG ADCY4 FUT9 ANXA10 B3GALT2 RSPO2 ID2 KIF12 CAVIN1 CSMD3 PIK3R5 CHRNA3 TH CACNA1G MMP27 EPB41L4B SLCO4C1 APOL6 OGFR GPRC5A WFDC3 DNAH3 RTL9 ARHGAP15 SERTAD1 EMID1 FAAH2 TSHZ2 SP110 RNF128 UBE2L6 FITM1 IFI44 APOL3 CHRNA4 LRRTM1 FXYD5 SNCA LIN28B LAT2 PYCARD CADPS CPXM2 TNNI3 SLC35F1 AXL EPHA3 C1QTNF2 MGST1 C12orf56 TRPA1 SLC5A7 SGPP2 NT5DC3 ABCD2 ATCAY FRMPD2 TNFRSF18 PPP2R2B RUNDC3B AEBP1 PSCA IGFN1 GATA2 ZSCAN31 HLX SPINK1 CD81 TNFRSF11A CERCAM S100A16 RHEBL1 APOBEC3D MDGA1 MACROD2 RIMS2 ADGRV1 SMIM45 ERICH3 NRXN2 SKIDA1 FKBP10 ILDR2 OR52B6 SLITRK1 ZBP1 EFHD2 SLC10A4 EPB41L4A CACNA1H OTOP2 HERC5 MCHR1 RAB3A CXADR PLPPR3 CELF5 IGF1 MYCT1 TPP1 RSAD2 MGAT4C EMP1 SMOC1 LUZP2 ATP6V1C2 EXOC3L4 ANGPTL1 CD300A KCNQ4 POU3F3 L1TD1 RHBG IRX3 SECTM1 PKN3 RNF213 PHYHIP CCL8 TBR1 CXCL1 TNFRSF13B DRD1 PPFIA2 HRH3 CLIC3 MAP7D2 BACH2 RUFY4 CCSER1 CATSPERQ RAB43 SHROOM2 CCND2 SPTBN4 ASTN1 STAT2 SHANK2 TAPBPL
Column: mmc3.xlsx-AMnp_day7_day3-Supplementary_Table_S2_The_list_of_differentially_expressed_genes_related_to_Figure_4
Caption: 14, with 2,773 genes up-regulated and 1,648 genes down-regulated at day 14 (Figures 4A–4C; **Table S2**)  Table S2: The list of differentially expressed genes, related to Figure 4

Paper: PMC10679656 (part 1 of 3)
